Paper: PMC8261504 (part 150 of 183)
Source: Rummagene, which extracts columns of genes from supplementary tables. Genes are given as human symbols even where the study used another organism, and not in the table's order.

Column: ADVS-8-2101458-s006.xlsx-S_Table_8_1_TCGA-Unnamed_277
Caption: Supporting Table 8.1  Click here for additional data file
Genes (372): ACAT2, ACE, ACTB, ADAM10, ADCY1, ADGRF4, ADH6, ALG3, ALG9, ALOX5, AMD1, AMFR, ANK2, ANKZF1, ANO3, AP3S1, APLP1, APOBEC3B, AQP9, ARHGAP10, ARK2C, ARMC8, ARNT2, ARRB2, ASRGL1, ATP11B, ATP2A2, ATP6V0C, ATP6V1C1, AZU1, B3GALNT1, B4GALT6, BIVM, BLM, BTG2, C6orf89, CALR, CASP8, CASQ2, CBFB, CBX3, CCDC17, CCDC186, CCNB2, CD274, CD47, CD52, CDK17, CDK19, CELF2, CENPO, CEP164, CEP72, CEP97, CFH, CGNL1, CGREF1, CH25H, CHPT1, CILK1, CIRBP, CLIC4, CLIP2, CMAS, CMPK1, CNN2, COX7A2, COX7C, CPM, CPT1A, CRB3, CRHR1, CRYZ, CRYZL1, CSGALNACT1, CTTN, CWF19L1, CYB5R1, CYP2C9, CYP2J2, DAAM1, DCUN1D4, DDX23, DDX3Y, DGKB, DHRS1, DHRS12, DHRS7, DNAH9, DNAJB4, DNASE1L3, DNMBP, DNMT3L, DPEP2, DPP9, DRC8, DSCAM, DTNB, DUSP6, DVL3, EGLN2, EIF4A2, EMG1, EN2, ENDOU, EPN1, EPRS1, ERICH1, ERLN, FABP5, FADS2, FANCC, FANCI, FCGR2A, FGA, FIBP, FMNL2, FNBP1, FOSB, FUBP1, FZD5, G6PC2, GALR3, GCH1, GDE1, GDI2, GEMIN2, GLMN, GMDS, GOLT1B, GPR85, GPX7, GSR, GSTP1, H1-5, H2BC26, HCAR2, HDIP1, HELQ, HEXIM1, HLA-DQA1, HLA-DQA2, HLA-DRB1, HNRNPA3, HNRNPD, HOXA10, HOXC13, HS3ST1, HSD17B7, HSD3B7, HSPA1B, HSPA2, HSPA5, HSPH1, ICAM1, ICE1, IFITM3, IKBKG, IL13RA1, IQCH, IRF1, IRF9, IRS2, IRX3, ISG15, ITGA9, ITPKB, KAT7, KCNMA1, KDM7A, KMT2A, KRT81, KRTAP13-1, KYNU, LARP4B, LGR6, LIPG, LPAR6, LSM7, MAF1, MAGEC1, MAP2, MAP2K3, MAP3K20, MAP4K4, MARCKSL1, MARVELD2, MATN2, MCM3, MDP1, METTL27, MFAP1, MFSD6, MKKS, MKNK2, MMP1, MOB1A, MOXD1, MPP3, MRGPRF, MRPL9, MSH6, MSMO1, MSRA, MT1A, MT1B, MTHFD1, MTMR1, MTMR9, MTURN, MYBPC3, MYC, MYG1, NAV2, NCKIPSD, NECAB1, NECAP2, NET1, NFAT5, NFIX, NIFK, NINJ1, NLRP3, NME3, NNMT, NQO2, NR1D2, NR1H4, NR3C1, NR4A1, NRP1, NUF2, OASL, OGA, OGN, OLIG2, OR10H3, OR2A42, OR2K2, OR56A5, OSBPL9, OSER1, PAMR1, PAPLN, PARG, PARP3, PCDH8, PCTP, PDE3B, PDPK1, PEMT, PHB1, PHF8, PIGM, PIGN, PIK3R1, PKN2, PLAGL1, PLEKHG3, PNKD, POLE2, POLE3, PPP1R14C, PPP2R5B, PRDM6, PRMT3, PRRX1, PRSS37, PSD3, PSIP1, PSMB5, PSMD2, PSPN, PTCH1, PTPRG, QSER1, RADIL, RALA, RAP1GAP2, RAPGEF3, RBL1, RBM8A, RBP1, RCBTB2, RECK, REG3A, RFXANK, RNF185, RPL10, RPL28, RPL35A, RPS27, RPS4X, RRAD, RRAS2, RTN4RL2, RUNX1, RYK, SACS, SAE1, SATB2, SCARA3, SCN1B, SCTR, SELENOH, SERTAD2, SGCG, SGPP2, SHISA9, SHOX2, SKP1, SLC10A3, SLC25A39, SLC35F4, SLC5A3, SMN1, SMYD3, SNRPF, SOD2, SOX17, SP5, SPACA7, SPCS1, SPINT1, SSBP2, SSR2, STX16, SZRD1, TAF11, TAF7L, TFRC, TGIF2, THTPA, TK1, TMC6, TMEM14A, TMEM45A, TMPO, TNFRSF10D, TNNT2, TOP2B, TRERF1, TREX1, TRIM10, TRIM38, TRIM65, TRIQK, TSLP, TTL, TUBA4A, TUBB2A, TXNDC12, UBE2R2, UPF3A, URM1, USP42, USP45, VMA12, WDFY3, WDR18, WDR75, WNT5B, WSB1, WWC3, XCL2, XPO1, ZBTB16, ZBTB43, ZBTB48, ZNF214, ZNF281, ZNF644

Column: ADVS-8-2101458-s006.xlsx-S_Table_8_1_TCGA-Unnamed_278
Caption: Supporting Table 8.1  Click here for additional data file
Genes (383): ABAT, ABI1, ACOX1, ADAMTS9, ADGRL3, AGBL5, AGTRAP, AIRIM, AKAP1, ALDH3B2, AMMECR1L, ANK3, ANKH, AP4M1, APOBEC3B, APP, AQP5, AR, ARAP2, ARG2, ARHGAP21, ARHGEF19, ARL17A, ARRDC2, ARX, ATP6V1D, BACE1, BAG5, BCL3, BHLHE22, BICDL1, BMPR2, BST2, BTD, BUB1, C1orf56, C8B, CADPS, CALU, CAMTA1, CAPN2, CCDC50, CCDC6, CCKBR, CCL1, CCL13, CCN2, CCND1, CD160, CD3D, CDC42EP1, CDK1, CDK5R2, CDS1, CENPU, CEP350, CES1, CFLAR, CHML, CHRNA3, CHRNA6, CHST14, CKB, CKS2, CLEC16A, CLTC, CNTFR, CNTNAP2, COL19A1, CR1, CSN3, CSNK1D, CSNK2A1, DAAM1, DCTN6, DDX42, DECR1, DEPDC5, DET1, DIP2B, DNAJC1, DNAJC7, DNMT3A, DNTTIP2, DOCK4, DOCK8, DPCD, DSEL, DUSP5, DUSP8, EFHC1, EFNB1, EGLN3, EIF1, ELK4, ELL2, ELOVL6, EMC10, EPCAM, ERBB2, ERBB3, EVI2B, FANCG, FERMT2, FJX1, FKBP7, FRG1, FUCA1, FZD2, GALNT13, GASK1B, GCNT2, GDF15, GLCCI1, GLDN, GMNN, GNA15, GNAQ, GPD1L, GPRC5B, GRHPR, GSTK1, H2AZ2, H2BC21, HADHA, HAPLN1, HNRNPA1, HUNK, ICMT, IFIT2, IFNAR2, IL2RG, IL4, INPP4B, INPP5A, IQGAP1, IRAK3, IRX5, ITGB2, ITGB7, JAK1, JUP, KAT6B, KLF2, KNSTRN, LAMA4, LARP6, LCP2, LETMD1, LGALS7, LGI4, LILRB4, LMO2, LPCAT1, LSM5, LSS, LTC4S, LYNX1, MACROH2A1, MAN1C1, MAP2K7, MAP3K20, MAP3K5, MARCO, MAX, MCF2L, MCM4, MCM5, MEIS1, MFSD1, MFSD6, MIS18A, MKI67, MLLT10, MMP15, MMP2, MND1, MOK, MTHFR, MTMR6, MUS81, MYO5A, MYO5B, MYRF, N4BP2L2, NAA15, NCAPG, NCBP1, NDUFAF2, NDUFAF8, NDUFB8, NDUFS4, NEDD4, NENF, NF1, NID2, NMU, NNT, NOLC1, NOP10, NRF1, NTNG2, NUCB2, NUP93, NXT2, OAS1, OCLN, OMD, OR10G3, OR2T27, OR51B2, OR7A17, ORAI2, P2RX6, PAFAH1B1, PAICS, PALLD, PAWR, PAX2, PAXIP1, PC, PCCA, PCDH19, PCMT1, PCYT2, PDHB, PEBP1, PECAM1, PER2, PFKM, PGBD5, PGM2, PHLDA2, PIAS2, PIK3R2, PITX2, PLA2G2C, PLXNA1, PMF1, PNRC1, POGLUT1, POGZ, PON3, PPP1R14A, PPP2R2C, PRCP, PRDX3, PRIM1, PRIMA1, PRKAR1A, PRKCB, PRKD1, PRMT1, PRPSAP1, PRRC2B, PRXL2A, PSD3, PSIP1, PSMC4, PSPH, PTER, PTGDR, PTGER1, PTGES3, PTN, QKI, RACGAP1, RAD51, RAPGEF6, RARA, RBM3, RBM33, RBPMS, RCC2, RHOH, RIPK1, RPL11, RPL18A, RPS27A, RRBP1, SAMD4A, SCN2A, SCOC, SDC3, SEMA6A, SERPINB1, SF3A3, SH3TC2, SLAIN1, SLC12A2, SLC25A11, SLC39A4, SLC4A5, SLC8B1, SMAD1, SMARCA4, SMC4, SMN2, SMPDL3B, SNAP25, SOCS2, SOCS5, SON, SORCS2, SPARC, SPAST, SPINT1, SPINT2, SPMIP5, SPOCK3, SPP1, SPTSSA, SRRT, ST3GAL6, STAB2, STARD7, STAT1, STK17B, STOML2, STRBP, STX11, STX3, SUCLG1, SUPT16H, SYNJ1, SYT3, TAC1, TANK, TARDBP, TCF20, TCF7L2, TEAD3, TEX19, TEX26, TGFB1, TGM1, TIA1, TIMCC, TIMM17A, TKT, TLK2, TM9SF2, TMC5, TMCC3, TMEM132A, TMEM39B, TMEM50B, TMEM97, TMOD1, TNFRSF12A, TNFRSF17, TNPO2, TNRC18, TPCN2, TRH, TRIM10, TRIM21, TRMT13, TRPV1, TSPOAP1, TST, TTC21A, TXNDC16, TXNDC17, U2SURP, UBA52, UBE2L6, UBE2S, UHRF1, USP47, VRK1, VTN, WDR13, XRCC4, YPEL4, ZBED1, ZDHHC11, ZFYVE16, ZNF114, ZNF215, ZNF394, ZNF511, ZNF814

Column: ADVS-8-2101458-s006.xlsx-S_Table_8_1_TCGA-Unnamed_279
Caption: Supporting Table 8.1  Click here for additional data file
Genes (375): AATF, ABHD14B, ABI3, ACADM, ACE, ADAD1, ADAMDEC1, ADCY7, ADD1, ADD2, ADGRB2, ADIRF, ADSS2, AEBP1, AFAP1L1, AKR1C1, AKT1, ALOX5AP, AMFR, ANGPTL2, ANKRD13D, ANKRD53, AOPEP, ARAP2, ARAP3, ARFGEF1, ARHGEF4, ARID5B, ARMC6, ASB15, ATP2C2, ATP5MG, ATP6AP1, ATP6V1A, B4GALT2, BCAS4, BCR, BEX3, BLTP1, BORCS8-MEF2B, BPTF, BRD2, BRIX1, C16orf95, CA2, CALHM6, CALM1, CAPN7, CBX3, CD209, CD36, CD52, CD68, CD79A, CDAN1, CDC20, CDC25C, CDC34, CDH12, CDK1, CDK5R1, CHPT1, CHRNA3, CHUK, CIAO2A, CIMAP3, CIP2A, CITED2, CLCN3, COASY, COL16A1, CORO1B, CPB1, CPD, CPT1A, CRHR1, CTH, CWH43, CXCL16, CXXC5, CYB5B, CYP51A1, DAP, DCAF6, DCK, DFFB, DHCR24, DNAJC12, DRGX, DSC3, DUSP5, DVL2, DYNC1LI2, DZIP1, EDEM1, EGR2, EIF4A3, ELANE, ELF5, ELK3, ENO1, EOLA1, EXOG, FAM110A, FAM131B, FAM174B, FASLG, FCRL1, FCRLA, FGFR2, FOSB, FOXE1, FOXM1, FOXO3, FRAT2, FRS2, FZD8, GABBR2, GAS1, GAS2, GAS7, GATM, GBP2, GCA, GK, GLRB, GMFB, GNG13, GNS, GOPC, GPNMB, GPS2, GSTM2, HCN2, HDAC3, HEBP2, HIPK2, HMBS, HMGB1, HMMR, HOMER1, HOXB4, HRG, HS6ST2, HYKK, IDH3B, IER3, IFNG, IL1RAP, IL24, IL2RG, IL4R, IL7, INIP, IRF8, ITM2A, JADE1, JADE3, JPH1, JUND, KAT6B, KIF2C, KLF10, KLF2, KLHDC1, LBH, LGALS3BP, LHX1, LPCAT1, LRRC69, LSM2, LSM4, LTA4H, LY96, MAD2L1, MAP4K4, MAPK3, MARF1, MAT2A, MBOAT7, MCMDC2, MED6, MEIS2, METTL17, MGMT, MIF, MIS18A, MOK, MORN5, MRTFB, MT1A, MTURN, MUC1, MYCBP, MYD88, MYL12A, MYOM1, NABP1, NAP1L1, NASP, NBR1, NCAM1, NCBP3, NCS1, NDC1, NDUFA2, NETO2, NEXN, NFKB2, NME1, NMRK1, NNMT, NOL3, NOTCH1, NQO2, NR0B1, NREP, NUP85, ONECUT2, OPTC, OR10G2, OR2T35, OR5AK2, OR5L2, OSBPL10, OSCP1, P2RY14, PABPC1, PAIP1, PALB2, PALM, PAX9, PCDH9, PDIA3, PER3, PEX19, PFAS, PFKL, PHLDA1, PI4KA, PIGV, PIK3R1, PLAC8, PLXNB3, PMEPA1, PNMA1, PNPO, POLD3, POLR2G, POMT2, PPAT, PPM1F, PPOX, PPP1R21, PPP2CA, PPP2R3C, PRDX3, PRKG2, PRKRIP1, PRMT2IP, PSPH, PTGER1, PTK2, RAB43, RAB4A, RAD18, RAP2B, RASA2, RFX6, RGP1, RHBDF2, RIOK1, RIPK2, RIPOR2, RND3, RNF181, RPL12, RPL35A, RPLP0, RPS20, RPS6, RPTN, RRAD, RRM2, RSL1D1, RUBCN, RUNX1, SAC3D1, SAP30, SCAF11, SCARB1, SCN2B, SCO2, SEC24D, SEH1L, SEL1L3, SEMA5A, SERP1, SFRP2, SGCZ, SHROOM3, SIPA1L2, SLC22A6, SMS, SNAI1, SNRPB, SNRPD3, SNRPG, SOS1, SPARCL1, SPIDR, SPTBN2, SQLE, SRGAP2, SSBP2, STAT2, STX10, STXBP2, SULF1, SULF2, SUPT4H1, TACC2, TACR2, TADA3, TASP1, TBC1D15, TCF20, TCP1, TCP11L2, TENM1, TET1, TGFB1, THOC3, TIMCC, TLE4, TLR4, TMCC1, TMEM123, TMEM204, TMEM213, TMEM62, TNFRSF1B, TNKS, TOB1, TOP2A, TRIM3, TRIP12, TRMT61A, TSC22D3, TSFM, TTC7B, TUBA4A, UBE2C, UBN1, UTP14C, VILL, VPREB1, VSNL1, VSX1, VWF, WBP11, WDR81, WEE2, WNT5A, WWC1, XYLT1, YBX1, ZBTB16, ZMYND19, ZNF223, ZNF226, ZNF26, ZNF292, ZSCAN31, ZWINT

Column: ADVS-8-2101458-s006.xlsx-S_Table_8_1_TCGA-Unnamed_280
Caption: Supporting Table 8.1  Click here for additional data file
Genes (378): ABCC4, ABCC5, ABCD3, ABR, ACTN2, ADAM9, ADAT2, ADGRG1, AFF3, ALDOA, ANO10, ANP32E, ANXA11, AOPEP, APCDD1L, ARF6, ARHGAP26, ASF1A, ASMT, ASTN1, ATF3, ATF7IP, ATXN3, B4GALT3, BAZ1A, BID, BLM, BLMH, BPHL, BTF3, BTN2A1, BUB1, C10orf88, CA13, CACFD1, CALHM6, CBR3, CBX2, CCDC18, CCN2, CCNB2, CCNL1, CD164, CD48, CD83, CDC27, CDC42BPA, CDCA2, CDCA4, CDCA8, CENPV, CEP55, CEP76, CERS6, CLDN1, CLIP1, CNOT7, COQ10B, CORO1C, COX15, CREB3L1, CREM, CRYAB, CTDSP2, CTHRC1, CXADR, CXCL2, CYBA, CYP27A1, DAB2, DACH1, DARS1, DCUN1D1, DDA1, DENND1B, DEPTOR, DERA, DHRS9, DICER1, DKK1, DNAJB6, DNALI1, DOK1, DRC9, DUSP16, DUSP22, DUSP9, E2F3, EDF1, EDIL3, EEF1A2, EGLN3, EID2B, EIF1AX, EIF5A, EMC9, ENC1, ENPEP, ERCC6L, ETFDH, ETNK1, EXPH5, F10, F2RL1, FADD, FADS2, FAM131A, FANCL, FBP1, FEV, FGF7, FKBP4, FKBP5, FOSL2, FZD6, GABARAPL1, GABBR1, GCA, GCHFR, GDF7, GNAL, GNAS, GNPTAB, GPN1, GPN2, GRIK5, GRPEL1, GSK3A, GSTM4, GTF3C4, GTPBP3, GUCD1, H2BC11, HAVCR2, HELB, HEMK2, HERC6, HEXIM1, HMGCR, HNRNPA0, HOMEZ, HOXA3, HSD17B4, HUS1, IK, IL12RB2, IL17RB, IL5, INVS, ITGA6, ITGB6, ITM2B, JAG1, JPT1, KCTD7, KIF5C, KLHL41, KLHL5, KLKB1, KMT5A, LCP1, LDHA, LDLRAD4, LGMN, LIMS2, LMO1, LPP, LRRN2, M6PR, MAGEF1, MAGT1, MAN2B1, MANEA, MAPK1IP1L, MAPK6, MBD4, MCM2, MCM6, MCUB, MECOM, MEGF10, MFNG, MGST2, MMP16, MNX1, MRPL22, MRPL4, MRPS12, MSX1, MYDGF, MYL6B, MYO5A, MYO5C, NAA50, NAGA, NAP1L1, NDUFA5, NFE2, NOC2L, NOC4L, NPAS2, NPFFR1, NPL, NTAN1, NTRK2, NUCKS1, NUP58, NXPH3, OARD1, ODF1, OGFRL1, OLFML2B, OR10H2, OR2B11, OR2C1, OR4A47, OR51B6, OR52L1, OR5K1, OSGEPL1, OTUD6B, PACSIN2, PAICS, PAK2, PAM16, PAWR, PCGF5, PDE1B, PDE4D, PDE8A, PDIA3, PDIA6, PECAM1, PF4, PHF20L1, PHLDA1, PI4KB, PLAC8, PLEKHF1, PLK4, PLTP, PNO1, PODN, POU2F3, PPP2CB, PRKCA, PRP4K, PRRX1, PSG9, PSIP1, PSMB4, PSMB9, PSMC2, PSME4, PTGER2, PTMA, PTPN22, PTPN3, PTPRF, PTPRO, PWWP2B, PXYLP1, RAB13, RAB9A, RAP1B, RARB, RARG, RAX, RBBP4, RBFOX2, REV3L, RHBDL3, RNASEH2A, RNF141, RNF20, RNF41, RPL13, RPL30, RPS25, RRM2B, S100A1, S100A14, SATB1, SBDS, SCML1, SCN4A, SEC63, SELE, SEPHS2, SERINC3, SERPINI1, SESTD1, SGSM1, SH2D4A, SH3GL1, SHMT2, SIAH2, SKA1, SKP2, SLC12A4, SLC1A5, SLC20A1, SLC25A3, SLC25A5, SLC2A10, SNRPD1, SOD2, SON, SOX2, SOX7, SPAG5, SPARCL1, SRGN, SRI, SRPRB, SSB, SSR1, ST14, ST3GAL6, STK39, STRBP, SUMO1, SUSD1, TAC3, TADA2B, TAF9, TAGLN2, TAPBP, TBC1D2B, TBC1D9, TCEA2, TCF19, TEK, TFG, TIMP3, TKT, TMEM131, TMEM139, TMEM267, TMEM47, TMEM9B, TMPO, TNFAIP6, TNFRSF9, TNXB, TOGARAM2, TPST2, TRIB1, TRIM23, TRIM31, TRIM36, TRIM5, TRIOBP, TRIP6, TRPT1, TUBA3C, TWF1, TYROBP, UBE2N, UBFD1, UCK2, USP38, VASH2, VDAC1, WASHC3, WSCD1, XPO1, XYLB, YIPF4, ZCCHC8, ZDHHC6, ZHX1, ZNF184, ZNF224, ZNF473, ZNF627, ZNF664, ZNF672

Column: ADVS-8-2101458-s006.xlsx-S_Table_8_1_TCGA-Unnamed_281
Caption: Supporting Table 8.1  Click here for additional data file
Genes (372): ABCA2, ABCA5, ABCG4, ACAP2, ACTN1, ACYP1, ADAT3, ADGRF5, ADM, ADORA3, AEBP1, AFMID, AGFG1, AHNAK, AIRIM, AKT3, ALDH3A2, AMPD2, AOX1, APOOL, ARAF, ASL, ASNSD1, ATP2C1, ATP6V0A1, ATP6V1D, AURKA, B2M, BAALC, BBC3, BCKDHB, BET1L, BEX3, BIN3, BIRC2, BLM, BLNK, BMAL2, BORCS6, BTBD8, C1QBP, C3, CACNB4, CADPS, CALU, CAPZA2, CARF, CASP8AP2, CASQ2, CAVIN2, CCDC186, CCDC50, CCL5, CCN1, CCND3, CCT4, CD99, CDC42BPA, CDC42EP3, CDC42EP4, CDCA2, CDK1, CDKN1B, CEL, CFAP126, CFLAR, CHEK1, CHRNA6, CKAP2L, CKS2, CNOT8, CNP, COG5, COL18A1, COL6A3, COPS4, CPAP, CRABP2, CRAT, CREBZF, CRIM1, CRISP3, CSTB, CTPS1, CTSL, CUX1, CXXC5, CYB5B, CYFIP1, DACH1, DAZAP2, DBF4, DEPDC7, DGKZ, DHFR, DIRAS2, DMXL2, DSN1, DTNA, DTX1, EGR1, EHD4, EIF4A2, ELMOD1, ENDOG, ENPP2, ENTPD6, EPB41, EPB41L2, EPN2, EPPK1, ESYT2, ETS2, ETV3, EXOC3L4, F12, FAM107B, FAM3C, FAM43A, FASTK, FIGNL1, FMN2, FOXG1, FOXJ3, G0S2, G6PD, GADD45A, GARIN5A, GCG, GGH, GPR158, GRPR, H3C4, H4C1, HDAC2, HELLS, HIPK1, HMCN1, HMGN4, HNRNPA1L2, HOXC6, HSD17B11, HSD17B2, HSPB8, HSPBAP1, IFI6, IFIT1, IFNAR2, IFT27, IKZF5, IL5RA, IL6R, ILK, IMPA2, INSM2, ISG20L2, ITGA3, ITGAX, ITSN2, KARS1, KCND3, KIF4A, KLF5, KRT80, L3HYPDH, LAIR2, LARGE1, LDHD, LDLRAD3, LGALS1, LGI2, LIF, LMBR1L, LRAT, LRATD2, LRIG1, LRP1, LSM14A, LTBP4, LYSMD4, MANF, MAPK7, MAPT, MARS2, MATN2, MCEMP1, MCM6, ME1, MED21, MEGF10, MESP1, MET, METTL2A, MLLT10, MMD2, MMP11, MRFAP1L1, MRPL13, MRPS2, MRPS28, MS4A6A, MTMR1, MTMR11, MTMR6, MXRA5, MYCL, MYH10, NASP, NCAM1, NCOR1, NDUFA2, NDUFA5, NDUFV2, NECTIN1, NLRP1, NPTX1, NQO2, NRP1, NSA2, NTRK1, NUP205, ODC1, OR10H1, OR2AG2, OR5B3, OS9, P4HA2, PABPC1, PADI1, PAK1, PARP12, PAX5, PBX3, PBXIP1, PCBP4, PCDH7, PCK1, PCSK6, PDCD5, PDIA5, PDK2, PDX1, PF4V1, PGCKA1, PHF20L1, PIP4K2A, PITRM1, PKIA, PLCG1, PLEK, PLPP3, PODNL1, POLA2, POLR3A, POTEM, PPID, PRAF2, PRAG1, PRR13, PRR15, PSMA6, PSME4, PSPH, PTF1A, PTGER3, PTPRCAP, PURB, PVRIG, RAB20, RAD51AP1, RANBP2, RAP2A, REG1A, RELB, RETREG1, RNF214, ROBO1, RPL15, RPL32, RRM1, RRP1B, RTKN, S100A10, SCN5A, SEC13, SEC61A2, SEC61B, SECTM1, SEMA4G, SGPL1, SLBP, SLC25A24, SLC26A7, SLC2A10, SLC6A4, SNRPD1, SNRPD2, SNW1, SORBS3, SOX8, SOX9, SPC24, SPINT1, SPRY1, SPTLC2, SRCAP, SRSF6, SSNA1, STAP1, STAT1, STK10, STK32A, STN1, SYT13, TACR1, TAX1BP1, TBC1D5, TBCA, TFEC, TFF2, TGFA, THBS2, TIMELESS, TIMM17A, TJP3, TMEFF1, TMEM245, TMEM35A, TMEM74B, TNFRSF1B, TOMM40, TONSL, TPST2, TRAK1, TRIM25, TRIM31, TRIM6, TRIP12, TRRAP, TSPAN14, TST, TUBB2B, UAP1L1, UCHL3, UNC5B, UNC93B1, USP16, VEGFB, VPS11, VPS4B, VPS50, WASHC5, WDHD1, WDR72, XAB2, XRCC1, YAF2, YES1, YWHAB, ZBTB16, ZC2HC1A, ZC3HAV1, ZCCHC24, ZHX3, ZNF14, ZNF225, ZNF232, ZNF254, ZNF446, ZNF614, ZNF629, ZNF667

Column: ADVS-8-2101458-s006.xlsx-S_Table_8_1_TCGA-Unnamed_282
Caption: Supporting Table 8.1  Click here for additional data file
Genes (370): ABCB8, ACSL3, ACTA2, ADAMTS2, ADM, ANAPC11, ANK3, ANXA5, AP1G2, AP4B1, APC, ARHGEF7, ARL1, ARVCF, ASS1, ATIC, ATP11C, ATP13A1, AXIN1, B4GALT6, BBS1, BCKDK, BCOR, BEX4, BICD2, BLTP2, BMERB1, C1QBP, CAB39, CABLES2, CACNA1C, CALB2, CALD1, CANX, CAP2, CAPN1, CAPZA1, CASP7, CBL, CBS, CBX3, CCN4, CCNG1, CCR2, CD200, CD3D, CD52, CDC14B, CDC27, CDC50A, CENPE, CENPK, CENPT, CFAP126, CFAP44, CHAC1, CHAF1B, CHRNA2, CHST3, CISH, CLASRP, CLDN1, CLDN7, CLMB, CLMN, CLPB, CMSS1, COL18A1, COL5A2, COMMD3, COX7B2, CPD, CRADD, CRB3, CRMP1, CS, CTDSP2, CTR9, CTSF, CXCL1, CXCL8, CYP1A1, CYP1A2, CYSTM1, DCDC1, DCX, DDX17, DENND5A, DHRS3, DHTKD1, DLK1, DMBX1, DNAJB1, DNAJB2, DTX3, DUT, E2F8, EDIL3, EFHC1, EIF4E, ELOA, ENTPD5, ETNK1, F13A1, F2RL1, FAM20A, FAM234B, FANCD2, FBP1, FEN1, FIBP, FLNC, FLOT1, FNDC9, FOXB1, FUS, G6PC3, GAB2, GARRE1, GCGR, GIMAP4, GIN1, GINS1, GLRA3, GLS, GLYR1, GMNN, GNAS, GNB4, GNG13, GOLGA5, GOT2, GPATCH8, GPX1, GSTA2, HAPLN3, HBEGF, HLA-E, HNRNPH3, HPGD, HSPA1A, HSPA4, HSPB6, ICE2, ICOS, IFI16, IFIT3, IFT20, IL6, IRAK1, IRF4, ITM2A, JKAMP, KALRN, KCND2, KCNK17, KDELR2, KDF1, KDM1A, KIFC1, KLHDC10, KLHDC7A, KRT15, KRT33B, KRT5, KRT7, KRT79, KRTAP5-6, L1CAM, LAMP2, LARP4B, LCP2, LGALS8, LIMCH1, LIMK2, LMO2, LOXL1, LRP11, LRRC14, LRRCC1, MAD2L2, MAP3K6, MATN2, MCFD2, MDK, MEGF9, MEIS1, METRNL, MITD1, MPI, MRPL57, MRPL58, MRPS28, MS4A6A, MSH6, MT1A, MT1G, MT2A, MTHFD1, MTHFD2L, MTLN, MTMR12, MXRA7, MYH11, MYL1, NAAA, NAE1, NCOA2, NCOR2, NDUFA1, NDUFB2, NDUFS3, NHEJ1, NKX3-1, NMNAT2, NUDT12, NXN, NXPH3, OCRL, OLA1, ONECUT2, OR52B4, OR9K2, OVOL1, OXCT2, PADI4, PAFAH1B3, PAGR1, PARVA, PBK, PCCB, PDE4DIP, PEX13, PFN1, PHF5A, PIK3CD, PLA2G1B, PLEKHF2, PLK2, PLXNA1, PNN, POFUT2, POLA1, POLR2J, POLR2J2, POSTN, PPFIA1, PPIF, PPIH, PPP1CA, PPP2R1A, PPP2R1B, PRELP, PRIMA1, PRKAB1, PRKAR1A, PRMT5, PRSS23, PSMB2, PSME4, PSTPIP1, PTGER4, PTGES, PTPRK, RAB17, RAC3, RALGAPB, RAPGEF5, RASL12, RBM34, RBP1, RCN1, RER1, REV3L, RGL1, RGS13, RGS17, RIN2, RMI2, RNF11, RPL17, RPL32, S100A11, S100A2, SACK1D, SAMD9, SAT1, SCAMP1, SCN7A, SCO1, SDS, SEC14L5, SEC16B, SELENOO, SELL, SEMA4A, SERP1, SERPINB3, SERPINE1, SERTAD2, SINHCAF, SLC16A5, SLC1A2, SLC22A5, SLC25A39, SLC6A13, SLF1, SMCHD1, SMCO4, SNRPD3, SNX1, SOX4, SPARC, SPATS2, SPP1, SPPL2B, SPRR1A, SPTBN1, SPTBN4, SRPK1, SSB, SSX2IP, SSX4, ST6GALNAC1, STC1, STK17B, SUFU, SYNCRIP, SYPL1, TACR3, TAP1, TARDBP, TBC1D12, TBX3, TGFBI, THPO, TIAL1, TIMP1, TMEM143, TMEM214, TMEM53, TMPO, TNFSF12, TNFSF4, TNS3, TOB1, TOR3A, TOX4, TSLIG2, TSN, UBL3, UCP2, UGCG, USP12, VCAM1, VIPR1, VRK1, WDR43, WEE1, WHRN, WNT2, WNT5A, YBX3, YIPF2, YWHAZ, ZFAND5, ZNF226, ZNF273, ZNF652, ZNF747

Column: ADVS-8-2101458-s006.xlsx-S_Table_8_1_TCGA-Unnamed_283
Caption: Supporting Table 8.1  Click here for additional data file
Genes (372): ABCC4, ACTA2, ACTRT3, ADARB1, ADRA1D, ALAS1, ALDH3A2, ANAPC2, ANXA2, AP1M2, AP2S1, API5, APLP2, ARID5B, ARIH1, ARL4A, ARL6IP5, ARPP19, ARRDC1, ATG12, ATP13A1, AVEN, AXL, AZI2, BAIAP2, BCL2A1, BFSP2, BHLHE41, BRCA2, CAMK1, CAMTA1, CANT1, CCDC25, CCDC68, CCND3, CD101, CD36, CDC20, CDC27, CDK18, CDR2L, CEACAM5, CEND1, CEP290, CFAP184, CGNL1, CHAF1B, CHEK2, CHRFAM7A, CHTOP, CISD1, CLEC10A, CNOT6, CNOT6L, COPB1, COPS4, CORO6, COX6A2, COXFA4L3, CPD, CPNE8, CREB3L4, CSDE1, CTH, CTR9, CUL5, CXCL1, CYRIB, CYSLTR2, DACH1, DBN1, DCAF12, DCBLD1, DCUN1D2, DDX6, DEK, DENND4C, DENND6B, DGKD, DHCR7, DIAPH3, DMPK, DOK4, DSTYK, DTD2, DUSP5, DYNC1H1, ECHDC1, EDDM3A, EFR3A, ELMO1, ELOVL2, EMC7, EPHA5, ESYT1, EXOC2, EXOC5, EXPH5, EXT1, F13B, F2, FANCD2, FASN, FAT1, FGFR2, FIGNL1, FIRRM, FKBP14, FSTL3, FUCA2, FUS, FYN, GABRA5, GADD45G, GAL, GALM, GGA2, GLG1, GLO1, GNPDA1, GOLGA6B, GPER1, GSAP, GSTO1, GTF2I, GTPBP1, H1-2, HACL2, HADHA, HARBI1, HBD, HCFC1, HERC5, HJURP, HK2, HMGA1, HOXA3, HOXD8, HSD17B4, HSPB1, IFIT3, IFNGR1, IFT56, IGDCC4, IL10RB, IL1A, IL32, IMPDH1, INHBA, IQGAP1, IRX5, ITGB5, ITSN1, KCTD12, KDELR2, KDM1B, KDM6B, KIAA2013, KLHL14, LAMC1, LCP2, LDLR, LIMS2, LITAF, LMCD1, LPIN2, LRRC37A3, MAK, MAK16, MAOA, MAPKAPK2, MATR3, MCL1, MED20, MEI1, MEIS1, MELTF, MKI67, MLXIP, MMP12, MOCS3, MORF4L2, MOXD1, MRGPRF, MRNIP, MRPL4, MSRB2, MTDH, MTF1, MUC1, MUC20, MXRA8, MYL6B, NAA15, NAGPA, NCAPH2, NCBP2, NDUFS8, NFASC, NHERF1, NIP7, NME7, NONO, NRCAM, NRXN3, NUAK1, NUDC, NXN, NXT2, OR10J1, OR2W1, OR4Q3, OR7C2, OVOL1, OXTR, PABPC4, PAN3, PAX1, PCLAF, PDCD5, PDK1, PDK3, PDZD9, PGRMC1, PID1, PIMREG, PIP4K2A, PKP3, PLA2G2A, PLAG1, PLEC, PLEKHO1, PLSCR1, PODXL, POGZ, POLD1, POLR1D, POM121, PPIA, PPP2CB, PRG2, PRKAR1A, PRKAR1B, PRLHR, PRLR, PRMT1, PRR5, PRSS12, PSIP1, PSMC3IP, PTGFR, PTPRU, RAB35, RACGAP1, RAD54B, RASA4, RBM6, RECK, RECQL4, RFTN1, RGS16, RHAG, RMDN1, RNF220, ROM1, RPGRIP1, RPL18, RPL22, RPN1, RPS12, RRAS, RTN3, RTN4RL1, RXRB, RYK, S100A12, S100A6, SBF2, SCAMP1, SCN8A, SCO1, SERPINA1, SETDB1, SF1, SGO2, SH3D19, SHOX2, SLC16A7, SLC1A4, SLC25A20, SLC2A8, SLC49A3, SLC4A7, SLC7A6, SLCO2A1, SLITRK6, SMARCC1, SMIM7, SMYD1, SNAPC4, SNIP1, SNRPE, SNTB1, SPIRE1, SPNS2, SRSF3, STIM1, STX12, SYCP1, SYT8, TAGLN, TARDBP, TBXA2R, TCL1A, TCTN3, TEX47, TGFBI, THEMIS2, TIGD1, TLR1, TLR9, TMA7, TMED2, TMED7, TMEM252, TMT1A, TMX1, TNC, TNFRSF10B, TNKS2, TOMM34, TOPBP1, TP53RK, TRABD, TRAT1, TRIB1, TRIM22, TSHZ2, TSLP, TULP1, TULP3, TXNDC17, UBE2J1, UBL3, UNC45A, UNC5CL, USP8, UTS2, VAV1, VMA22, WEE1, WLS, WSB2, WWC1, XDH, YPEL5, YY1AP1, ZBTB21, ZC3H4, ZCCHC14, ZFP3, ZFP36, ZFP36L1, ZIC2, ZMIZ1, ZNF143, ZNF227, ZNF234, ZNF24, ZNF430, ZNF703, ZSCAN29

Column: ADVS-8-2101458-s006.xlsx-S_Table_8_1_TCGA-Unnamed_284
Caption: Supporting Table 8.1  Click here for additional data file
Genes (371): ABCC3, ABCF2, ACKR3, ACOT9, ACTA2, ACVRL1, ADAM19, ADAMDEC1, ADAMTS19, ADD3, ADRM1, AKIRIN1, ALAS2, ALDH1A3, ALDH3B1, APP, APPL1, ARHGEF3, ARID2, ASPA, ASPHD2, ATP2B1, ATP6V1C2, ATRN, AZIN1, BANP, BCL10, BCL2L1, BFAR, BLZF1, BSG, BTF3, C1GALT1, C3, CACNA1A, CALD1, CALR, CASP6, CASP7, CASP8, CBX5, CCDC90B, CCM2, CCND3, CCNE1, CCT2, CD163, CD4, CD74, CD79A, CD84, CDC7, CDK5, CEP63, CGGBP1, CHD9, CHMP1A, CHST4, CHST5, CIDEB, CIRBP, CLDN8, CLN3, CLNK, COL11A2, COL5A2, COL7A1, COL8A2, COMMD10, COP1, CORO1A, CPVL, CRIP2, CRNKL1, CTBS, CTSV, CXCL12, CXCL3, CYB5R3, CYP27A1, CYP46A1, DBX1, DCHS1, DCSTAMP, DDAH2, DGAT1, DLGAP5, DPEP2, DRC9, DTNA, DUSP1, DUSP10, E2F1, EAF2, EDC3, EHD1, EIF4H, EIF5, ELMO1, EMC1, EP400, EPHA2, EPHA3, EPPK1, EPS8, F2, FABP3, FABP6, FADS3, FAM110A, FAM13C, FAM149A, FAM20B, FAM43B, FANCI, FARP1, FASN, FGFR2, FHL2, FNBP4, FOS, FZD5, GCLM, GEMIN2, GJB3, GLDC, GLO1, GLRB, GLS, GM2A, GMNN, GNG4, GNPDA1, GOLPH3, GRK5, GSDMD, GSE1, GSX2, HAPSTR1, HAUS3, HIP1R, HKDC1, HLA-DQB2, HMGA2, HMOX1, HOXA3, HOXA4, HRK, HSPA14, HSPB1, HTR6, IDO1, IER5, IFT122, IGF2BP2, IL17B, IL27RA, INHA, IP6K2, IRF6, ISYNA1, ITGB8, KCNH7, KCNJ2, KCNK3, KDM1A, KDM6A, KLRG2, KRT71, LECT2, LGALS1, LIF, LIG4, LOXL1, LPP, LRPPRC, LRR1, LTB4R, LTBP4, LY6E, LYPD6B, LZIC, LZTFL1, MAF, MAGED1, MAP1LC3B, MAP3K12, MAP3K20, MAPRE3, MAST4, MBNL1, MCM6, MEGF9, MEP1B, MIA3, MIPEP, MMP1, MRPL9, MSLN, MT1X, MYBL1, MYC, NAP1L4, NCK1, NDRG1, NDUFB4, NEURL1B, NONO, NPTX2, NTSR1, NUDT6, NUMB, NUP153, NUPR1, OR10T2, OR4M1, OR7A5, OR8B8, OTOP3, P2RX4, PANK3, PANX2, PAPOLA, PCDH20, PCLAF, PDE6A, PES1, PGD, PHLDA3, PHOSPHO1, PIAS2, PIK3CA, PLA2G2E, PLA2G4A, PLCD1, PLSCR1, PML, POLD2, POLR1F, POMT1, POPDC3, PPARG, PPAT, PPIF, PPM1G, PPP2R1B, PPP2R2A, PPP3CC, PPP4C, PRG3, PRKAG1, PRKAR2B, PSD, PSD3, PTGIR, PTMA, RAB10, RAB5B, RAB8A, RAB9A, RAG1, RASA3, RASGEF1C, RBBP4, RBM44, RBM47, RBP1, RCSD1, RECQL4, RHOH, RHOQ, RIF1, RILPL1, RINL, ROGDI, RPAP3, RPL18A, RUMY4, RUSC1, RXRG, S100A13, SAC3D1, SCARA3, SCG5, SCN7A, SDCBP, SEC14L4, SEC16A, SEC61A1, SETD5, SF1, SHMT1, SLC13A3, SLC20A1, SLC25A46, SLC36A1, SLC39A13, SLC39A8, SLC5A7, SLC60A2, SLC66A3, SMARCA4, SMIM14, SNRPB2, SNRPF, SPAG4, SPG11, SPNS1, SPON2, SPP1, SQSTM1, SREK1IP1, SRI, SRP54, SRSF6, ST14, STARD7, STAU2, SYF2, TAX1BP1, TBC1D30, TBR1, TBX1, TBXA2R, TCAF1, TEK, TFF1, TGFBR3, TGM2, TLR4, TM7SF2, TMED10, TMEM248, TMEM69, TMPO, TNFRSF25, TNFRSF9, TNNI2, TOB2, TP53INP1, TPST1, TRAPPC10, TRERF1, TRIB3, TSC22D2, TUFM, TUSC2, TUSC3, UBAP1, UBE2D3, UCKL1, UGT2B7, USO1, USP45, VAX2, VNN2, VRK3, WDR43, WDR59, WTAP, ZBP1, ZBTB43, ZKSCAN7, ZMYND15, ZNF112, ZNF16, ZNF217, ZNF678, ZNRF2, ZNRF3, ZYX

Column: ADVS-8-2101458-s006.xlsx-S_Table_8_1_TCGA-Unnamed_285
Caption: Supporting Table 8.1  Click here for additional data file
Genes (372): ABCA7, ABLIM1, ACOT7, ACTL6A, ADAMTS1, ADAMTS5, ADCY7, ADGRG1, ADORA1, ADORA2B, AHCY, AK4, AKAP10, AKAP13, AKAP6, ALDH16A1, ALDH6A1, ANAPC4, ANGPT2, AOX1, ARL4D, ARSA, ARSB, ATF3, ATG3, ATP6V1F, AUP1, BARD1, BAX, BCHE, BCL11B, BCLAF1, BDH2, BOK, BTAF1, BTBD1, BUB1B, C17orf67, C1orf159, C3AR1, CACNB2, CASP7, CCL28, CD180, CD72, CDC42BPA, CDCA2, CDK5, CDK9, CDKN2A, CDKN2C, CEP70, CEP83, CERS6, CERT1, CFAP410, CIDEC, CLASRP, CLGN, COL27A1, COL3A1, COPZ2, CPN2, CRYM, CSF1, CST3, CXXC5, CYB5R2, CYP3A7, CYTH1, DCPH1, DHFR, DNAJC4, DNAJC9, DPP4, DPP7, DPYD, DPYSL3, DR1, DRD3, DSE, EHD3, EIF5, EMP1, ENO2, ENTPD2, ERBB2, EXOC3, EYA1, F7, FABP1, FAH, FAM117B, FAM217B, FIBIN, FKBP9, FLOT1, FOSL1, FOXC1, FOXO1, FOXRED1, FYN, FZD3, GABBR2, GABRE, GABRG2, GARRE1, GART, GATA6, GDF15, GDNF, GFRA4, GJC1, GLIPR1, GLRX5, GM2A, GNE, GNL3, GPD2, GPR151, GPRASP3, GPRC5B, GRIK3, GSTA2, GSTP1, H2BC21, HAS2, HELLS, HJURP, HK1, HMGB1, HMMR, HNRNPU, HOPX, HPS3, HTR4, IDH3B, IFI35, IKBKB, IL9R, ILRUN, IMP4, INTS7, IRX1, ITGB5, ITM2A, ITM2C, JUNB, KAZALD1, KCNAB2, KCNK3, KCNQ4, KDM2A, KIAA1217, KIF18B, KPNA6, L3MBTL2, LAMP1, LARS1, LCK, LGALS2, LGR5, LIMS1, LPCAT1, LRRC15, LRRFIP1, LRRN4CL, LSP1, LTC4S, MACC1, MAF, MAP3K8, MCM4, MCOLN3, MED22, MELK, MIF4GD, MRPS18C, MTPN, MYL2, MYL9, MYO6, NAGS, NASP, NCAPG, NCK2, NDE1, NDUFA1, NDUFS1, NEDD4L, NEFH, NFIB, NFKBIZ, NOC2L, NR2C1, NR4A2, NRAS, NRG1, NRXN1, NSMCE4A, NUCLEOLIN, NUP160, NUP214, NUP88, OASL, OGT, OMD, OR10A3, OR2T1, OR4C15, OR51T1, OR7C1, ORMDL1, OSM, PAFAH2, PAN2, PARD3, PAX5, PBK, PCDH1, PCLAF, PDCD6, PDE8A, PIK3CB, PIK3CD, PILRA, PITPNA, PLA2G12A, PLA2G5, PLA2G7, PNCK, PNRC1, POGK, POP1, POP4, PPP1R35, PPP1R3B, PPP2R2A, PRC1, PRDM9, PRG4, PRKAR1A, PRKCE, PRUNE2, PRXL2A, PSG2, PSMD10, PSMF1, PSRC1, PTH, PTP4A1, PTP4A3, PTTG1, RACGAP1, RAP1B, RASSF4, RBM17, RBM5, RBX1, RCC1, RDH10, RHOBTB3, RIOK3, RMND5B, RNF121, RNF126, RNF145, RNF187, RPL19, RPLP1, RPP40, RPS6KA2, RSAD2, RSL24D1, RSPO2, RSPRY1, RSU1, RXRA, S100A13, S100A14, S100B, SASH3, SBNO1, SCAND1, SCML1, SCNN1G, SELENOH, SERINC3, SGMS1, SGO2, SHISA3, SHISAL2B, SHMT1, SINHCAF, SIX1, SLC16A3, SLC25A13, SLC25A15, SLC28A3, SLC39A1, SLC39A14, SLC44A1, SLC67A1, SLC7A5, SLCO1A2, SLMAP, SNAPC4, SNN, SNRPC, SNRPG, SNX9, SORL1, SPC24, SPHK1, SPOCK2, SPRY4, SPTBN1, SRPK2, SSTR2, ST3GAL5, STARD6, STAU1, STS, STXBP6, SULF2, SYNJ2BP, TAP2, TASP1, TCF20, TCF7L2, TEAD3, TGFBI, TGFBRAP1, TLR1, TLR2, TMEM126B, TMTC1, TNPO3, TOP2B, TPM1, TRIM36, TSC22D1, TSHZ3, TSPAN6, TUBA4A, TUBB6, TUSC2, TYK2, TYMP, TYROBP, UBA6, UBE2J1, UBE2L6, UBQLN4, UBXN1, UCP2, UPP1, USP34, UTP3, VANGL1, VSX1, WDFY1, WNT1, WNT6, ZBTB17, ZBTB20, ZCCHC8, ZIC1, ZNF219, ZNF230, ZNF536, ZNHIT1

Column: ADVS-8-2101458-s006.xlsx-S_Table_8_1_TCGA-Unnamed_286
Caption: Supporting Table 8.1  Click here for additional data file
Genes (368): ABCC12, ABCC8, ACTN3, ADAM17, ADCK1, ADD3, ADGRG6, ADORA2B, ADRB2, AFF4, AGFG1, AGT, ALKBH1, ALX3, ANP32A, APLP2, APOL6, ARG1, ARHGAP1, ARX, ATF3, ATP5MC1, ATXN10, B9D2, BBS12, BCKDHA, BDH2, BEX1, BEX2, BHLHE40, BIRC3, BIRC5, BLVRA, BMP4, BNIP3L, BPTF, BST2, BUB1, C2CD2L, C6orf136, CACNA1H, CAP2, CAV1, CAVIN3, CBX1, CBX3, CCDC22, CCL2, CCL22, CCL8, CD302, CD74, CDC25B, CDC42, CDC45, CELSR1, CENPA, CHST11, CLCN7, CNTROB, COBLL1, COL1A1, COL5A2, COMT, CPD, CPT1A, CRABP2, CRCP, CRYZL1, CSF2RB, CSHL1, CTSH, CXCL10, CXCL14, CYB5B, CYTIP, DAG1, DAO, DDX39B, DHCR7, DHFR, DHRS11, DLG3, DPH5, DPH7, DPY30, DPYD, DSCAM, EFNB2, EGR4, EIF2B2, ELL3, ELOVL2, EMC9, EML4, ENPP3, ESCO2, ESPL1, ETNK1, EVI2A, EYA4, F9, FAF1, FASTKD1, FAT1, FBN2, FBXO17, FCGRT, FEV, FNDC3A, FOXM1, G6PD, GABRA4, GALNT3, GALR2, GCLM, GGA1, GNS, GPM6B, GPRASP2, GPS2, GPX3, H4C3, HCRTR1, HILPDA, HIP1, HIVEP2, HMGB1, HNRNPA1, HNRNPAB, HNRNPDL, HOXB5, HSP90B1, HSPA1B, ID3, ID4, IFIT1, IFIT2, IL1RN, IL3RA, ILDR1, IP6K1, IPO5, IQSEC2, ITGB8, ITPK1, KAZALD1, KBTBD11, KCNAB3, KDM5D, KDM6B, KIAA1143, KIF1B, KIFAP3, KLF10, KRTCAP2, LAMB3, LARS2, LAT2, LDB1, LIMD2, LIPG, LPCAT3, LRP4, LRRC47, LYPLAL1, MALT1, MAPKBP1, MBLAC1, MED13L, MED31, MICALL1, MICB, MITD1, MKRN1, MMP17, MNX1, MOCS3, MPG, MPHOSPH10, MPZL1, MRPL3, MRPL45, MRPL50, MST1R, MTHFD2, MXD3, MYO1F, MYOF, NAA38, NAE1, NARF, NCEH1, NDC80, NDP, NDUFB5, NEK7, NEMP1, NEXMIF, NFATC3, NFIA, NFKBIB, NIF3L1, NOC2L, NPB, NPRL2, NT5E, OPN1MW, OR2B3, OR51B6, OR5L1, OR6N2, P2RY13, PAPPA, PCK1, PDE4D, PDGFA, PDS5B, PGR, PHOSPHO2, PHYH, PI3, PIK3CG, PIK3R1, PLA2G12A, PLAT, PLD1, PLXNB3, POLA1, POLR1H, POLR3C, POU4F2, PPAN, PPFIA4, PPP2R5A, PPP3CC, PRDX1, PRKAR2B, PRKDC, PRKRA, PRRC2B, PRSS23, PSCA, PSMB2, PSMB4, PSTPIP1, PTGER1, PTHLH, PTMA, PTPN11, PTX3, PYCARD, RAB31, RAB33B, RAB4A, RABGAP1L, RASSF1, RC3H2, RCC1L, RDH10, REG3A, RGS12, RIPK1, RIPK2, RNF103, RNF2, RPL21, RPS6KA3, RPS6KA5, RRAGA, RSL1D1, S100A13, S100A16, S100A4, SARAF, SARDH, SC5D, SDC3, SERBP1, SERPINA3, SERTAD2, SFSWAP, SH3D19, SH3KBP1, SHOX2, SINHCAF, SIX4, SKP2, SLC14A1, SLC16A1, SLC39A8, SLC43A3, SLCO1B3, SLFN12, SMC4, SNCG, SNRPD1, SNX6, SOCS3, SPINK5, SPOCK1, SPSB4, SPTA1, SRSF10, SRSF2, STEAP1, STK10, STMN1, STX16, SUPV3L1, SVEP1, SYAP1, TAF7L, TARDBP, TAX1BP1, TBCD, TBL1X, TBL3, TBX3, TCEAL4, TCERG1L, TCIM, TENT5B, TEX14, TFEC, THBS2, TIMM10, TIMM17A, TMBIM4, TMEM178A, TMEM184B, TMEM191B, TNFRSF10D, TOMM40, TP53INP2, TPBG, TPD52, TPST1, TPX2, TRH, TRIM16, TRIP4, TRPC6, TSGA10, TTC27, TUBA1C, TUBB1, TXNDC9, UBA2, UBE2E2, UBR5, UGT8, UNC119, UROS, USP13, UVRAG, VPS54, WDR1, YAP1, ZBTB24, ZBTB38, ZFP36L1, ZFR, ZHX2, ZNF160, ZNF655, ZNF71, ZZEF1
